Paper: PMC4756169
Gene lists read by software from the paper's tables and supplementary files (Rummagene). Names were converted to human gene symbols, whatever the organism studied; row order is not kept.

Column: fphar-06-00322.nxml--Gene_Symbol
Caption: Table **3**  Common estrogen respondersATP6V0A4ATP8A1CDC25ACSTACTNNAL1CTNND2CTSDCXCL12DSCC1EGR3ELOVL2GREB1IGFBP3IGSF1MYBOLFM1PGRPMP22PPIFPRSS23RAB31SERPINA3SGK1SLC35C1SLC7A5TBC1D2TMEM164UPK1AXBP1
Genes (29): XBP1 UPK1A SGK1 PGR PMP22 SERPINA3 ELOVL2 CDC25A CSTA RAB31 PRSS23 SLC35C1 CTSD PPIF IGFBP3 ATP8A1 TBC1D2 CTNND2 OLFM1 SLC7A5 IGSF1 ATP6V0A4 CXCL12 TMEM164 EGR3 DSCC1 MYB CTNNAL1 GREB1
